Paper: PMC9740660
Source: Rummagene, which extracts columns of genes from supplementary tables. Genes are given as human symbols even where the study used another organism, and not in the table's order.

Column: ijms-23-15010.pdf-0-Unnamed_0
Genes (13): CASP2, CCND1, CD34, CD44, COL1A1, COL3A1, ELN, GAPDH, IL6, PCNA, RAB27A, RAC1, TP53
